Paper: PMC9922118
Source: Rummagene, which extracts columns of genes from supplementary tables. Genes are given as human symbols even where the study used another organism, and not in the table's order.

Column: FSN3-11-853.nxml--Code
Caption: In this study, **1**  Code, name, and pedigree of the tested rapeseed genotypesG1G2G3G4G5G6G7G8G9G10G11
Genes (7): CLIC1 C6orf47 GPANK1 PRB3 BAG6 WHR1 MSH5
